Paper: PMC9906382 (part 2 of 3)
Gene lists read by software from the paper's tables and supplementary files (Rummagene). Names were converted to human gene symbols, whatever the organism studied; row order is not kept.

Column: EMMM-15-e16554-s001.xlsx-SC_bcat_basal_RPMI-Symbol
Caption: protein that is increased in response to GSK3β inhibition by 25 mM LiCl (Fig **EV1**)  Dataset EV1  Click here for additional data file
Genes (1806): BMS1, PPP1R12B, DERA, GGT7, MORC3, GLB1, PKNOX1, SHLD2, CCDC61, ORC5, DYNC1LI2, NT5C2, SLC19A2, SIDT2, SAXO6, SF3A3, ERO1B, HIBCH, RSU1, PIAS4, MRPL54, MIIP, SMAD2, SERF2, NEK6, ETFDH, ZC3H10, MBD3L1, PITPNB, TMEM170A, TNKS, HSD11B1L, LMNTD2, HBP1, LUC7L2, GOLGB1, RRAS, WDFY2, UQCRC1, ABLIM2, GABPB2, MDP1, SH2B3, GINS3, PFKM, RHOA, RBM4B, SHBG, PLAUR, MAT2B, PRMT5, TPGS2, NAP1L1, CMC1, MMACHC, ATF7IP, OAT, SH3BGRL3, EVI5L, RPS19BP1, TTF2, HOMEZ, ABHD18, THRAP3, SSB, ARHGAP24, BBS7, QTGAL, PRPSAP1, EMP1, IL1RAP, SLC4A7, WDPCP, ZNF649, GOSR2, KDM2A, BAIAP2, NCOA3, TBC1D13, FAM171A2, FANCM, PSMD8, TYW5, ATP5F1E, ZNF18, KLLN, TPK1, B3GALNT2, UQCC5, HAUS8, GPBP1L1, GTF2E2, RNF215, AK6, GSK3A, THOP1, PBX4, CDK5R1, ZNF451, PRKCSH, DEFB136, AGO3, SOS1, PTBP1, DMAP1, TRNAU1AP, C14orf119, TOM1L2, RBM48, SYNJ2, SCYL3, TRIM28, CIRBP, PDK2, ARL8B, KYAT3, ZHX1-C8orf76, CCDC186, PIK3CB, RNFT2, SLAIN2, MTF2, CYRIB, CHD2, UBP1, EIF1AX, IVD, ZCCHC24, NDE1, BCL2L2-PABPN1, LARP1, GORASP2, COPS4, CDH22, GOLGA5, OXSR1, SCNM1, SANBR, NDUFA5, ATP5F1B, STXBP3, TBC1D23, GSTO2, PDK1, CEP85, RPN2, FNBP4, DDX23, PANK4, GGCX, GNE, WDR6, PLD3, ZNF589, SOD1, STX16, LDB3, GPHN, SSBP1, ARF1, MRPS14, EDN2, NABP1, AIDA, BIRC5, GPAT4, KIF27, SIPA1, NUP107, PTEN, CAMTA1, ATP8B2, ACVR1B, ZNF213, RNF14, DNTTIP2, BSCL2, GLO1, ZNF341, SCAI, DAD1, SELENOI, ATR, FMN2, MED23, ZDHHC12, ADSS2, HEXD, UTP6, CASP7, ADAM11, P3H1, CBX8, MORF4L1, BTRC, ABHD8, CDKN3, VPS72, ALDOC, FMC1-LUC7L2, PSMA7, FOXN2, EHBP1, SF3B6, MED21, TPR, RGSL1, DIP2A, SHARPIN, TOM1, CNGB3, LEMD2, USP6NL, TUFM, ATOX1, CCNH, STRN, MEIOC, GNAQ, EAF2, DCAF6, ZNF488, MCM10, USP42, IMP4, MLH1, ACAP2, SEC61B, BCAS3, DESI2, AP2A1, SDHB, PARD6B, KCNB1, TAF8, EIF3F, CDV3, RAB40C, CUL7, ZBTB11, PLEKHG2, AQR, RABGAP1L, ACTR1B, DHRS13, TARS1, PPP1R15B, KIF3A, THAP6, XPC, MRPS35, FKBP3, ATP8A1, TOPORS, ABRAXAS1, PARK7, DGKZ, DISP3, ATPAF2, ZNF524, MRPL38, TMX1, GATAD2B, ELOVL3, KCTD21, SCFD2, CLUH, MRPL9, KLHL26, DNAJC16, UBALD2, P4HTM, NCKIPSD, ADI1, ETFRF1, SPHK2, NCBP1, FSTL3, EBAG9, BMP1, IFT27, ITSN1, HS1BP3, HNRNPC, SFPQ, USP32, SCAF11, KIF18A, CLSPN, PPCDC, ARHGAP5, IKZF2, TTLL6, NAMPT, MAGI3, IKBIP, PEX19, SLC27A5, TRIM9, ARL5A, AHCTF1, SAMD4B, KDM1B, SAFB2, ZNF615, CNOT3, SNX22, MRPL48, CLP1, LAMTOR4, RPS6KB2, PRKAG1, BAX, RNF31, SCP2, TRMT10A, WDR45B, ZFX, FIZ1, PRIMPOL, SBF1, MAGI1, STIMATE-MUSTN1, GNB2, RNF150, PTPRD, CREB1, C20orf203, RHEX, ELOF1, APAF1, MAF1, KAT7, PRMT1, ZNHIT6, EFCAB5, ELP3, ACAP3, CLIC4, TPGS1, SLC33A1, EIF4G3, MMAB, QTMAN, VPS29, PLEKHG4B, MLLT11, METTL25, CCDC191, RAB4B, GRHPR, C2orf92, TMEM14B, CRYZL1, NFATC2, MCM2, FOXK2, DDI2, PIH1D2, TAF1D, GCLM, MIP, MBOAT7, NME9, H2AZ1, IKZF3, DYNLRB1, ZNF438, RNF8, TPT1, CCDC163, CDC42, PARP1, PLCL2, MAP3K6, INPP5A, ADGRG5, MBD1, PTPA, RNFT1, FAN1, C10orf143, RPL41, MRPL47, METTL1, TNRC18, NDUFV2, CRTC2, CRIPT, PRCC, RRM1, PPOX, CARD8, LTAP1, CNBD2, WDR91, CNOT4, USP35, CD82, SUSD3, PALB2, ULK3, GTF3C6, SNRPB, AURKA, KPNA5, GUCY2F, PUS10, TXNDC9, CNGA4, DAG1, PABPN1, PTPRJ, PIK3CD, TSPAN17, BCL2L2, RABGGTA, OGA, ARC, COMMD6, FANCB, HNRNPA2B1, ARMH4, ERP29, DUSP7, ZFYVE27, TIMM22, ZNF367, COX7A2L, LACTB, MT2A, TAOK3, AKTIP, TRAF2, RNF115, STMN3, CNPY3, SYS1, ABHD2, MSH6, PLPBP, TADA1, PCSK5, NUCB1, USF3, TMEM91, DDX5, PEX3, SNRPB2, CCDC59, ITPKA, ZNF442, PDIA5, SFR1, C1orf159, MEA1, RPIA, ZRANB3, DNAJC21, HIGD1A, COX17, ELMO2, IPO9, SLC16A10, PGLS, AMACR, CROCC, ABCC10, TMEM41A, MDH1, TAF10, SEC14L1, GPC2, CCAR1, POGLUT1, NFS1, SPMIP3, SNAP47, CDC42SE1, CUL5, TRIP4, RAD9B, CACHD1, HSPD1, EDEM3, PINX1, HTT, ASMTL, GXYLT1, HM13, RO60, ALAD, KANSL1, ZNF517, RFX1, TAF3, C1orf50, CCT8, CLDND1, NUDT15, RILP, EFEMP2, COQ8B, TMEM69, TADA2B, UCHL5, TOP1, ZBTB2, TOR1A, STK11, TMC8, COQ10B, ITPR2, METAP1, UBAP2, HCN2, CCM2, SCAF1, PTP4A2, LDHA, KLHDC3, CDK4, BLVRB, HNRNPA3, RAB3A, NDUFAF3, TRPT1, ACTL6A, ACADM, PSMD3, ATAD2, HINT1, DCAF7, NUF2, LRRC41, CPNE4, SLC25A19, DAZAP1, AHCY, CEP126, SLC25A45, PTGES3, BCAT2, KPNB1, KCNJ9, TMEM126B, RAB1A, TBC1D14, SLC25A23, KCNAB2, SPAG7, SNX3, HTR7, SMCR8, FBH1, USP1, ARHGAP33, ZNF212, INO80, SOCS5, SLC8A2, GFI1, DOK2, LIPA, SZRD1, GYS1, MYT1L, BACC1, DHX34, ZNF487, SRRM3, EXOG, MAPT, TLR5, NANOS1, ZNF329, ELF2, ZNF672, RUVBL2, UCK2, MRPS15, METTL13, XPO7, TDP2, SNX18, ZNF8, BORA, STK25, SORBS3, CSAD, MINK1, CBX5, RPL27, TBCCD1, BOLA1, PRMT3, CPPED1, KLC4, ISOC2, POFUT3, ZNF584, SH2D3A, TRAPPC9, CDS2, COX19, STRADA, CHTOP, WASF1, IFT122, IPO11, RIMKLB, STAT3, CCDC150, AKT2, CRK, KMT5C, AGTPBP1, TMEM52, RBM6, TIMELESS, UBE4B, OGFOD2, NAPEPLD, SIAH2, KMT2B, SPAG4, LYSMD1, CDC40, RSRC2, NLK, IKZF4, RRP9, BRPF1, MAP3K13, KIF1B, CEP250, PHF8, CEP112, HSPE1, ASAH1, OPA1, DTL, NEIL2, KAT6A, CCDC134, BRD3OS, SUCO, SARS2, MRPL1, SLTM, SPTAN1, METAP1D, DCPH1, ASB16, MTTP, RAD52, CLK2, TBC1D5, POLG2, PRR14, MYORG, MAPK8, AZIN2, TRIM66, CEPT1, INTS9, QTRT2, FAM120A, RPS3A, C1GALT1, C2orf69, OAS2, PEG10, PAAF1, EEPD1, U2SURP, NFYA, ANKS6, ATF2, EIF2AK4, FZD3, CRKL, NFYB, MAPKAP1, GOSR1, BSDC1, PPME1, YWHAZ, EPRS1, CDK5RAP3, DALRD3, PEX10, HINFP, ACBD6, NRBF2, HNRNPD, USF1, GHITM, HAUS6, BBC3, C4orf46, HACD2, KIF15, NEDD8-MDP1, SPOUT1, MICOS13, ACIN1, GMPS, ACTR10, DNAJC27, USP22, SNRPA1, INCA1, C19orf73, PHF3, RPL36, FARP2, ANGEL2, EFCAB14, COX20, AP3M1, RAB6A, NUMA1, LRTOMT, NUDT17, FAF2, NCAPD3, RELA, SMIM13, SAC3D1, SPAG9, NOCT, CEP290, USP15, DOCK4, CCT3, TOMM40L, HACL1, BDH1, TLL2, HYKK, ZNF263, MASTL, QPCTL, POMGNT1, FBRS, ZNF318, USP31, HMGCS1, SYMPK, YWHAQ, VRK3, ACTR5, SP4, GTF2H4, ELMOD2, MLST8, S100PBP, NEURL3, CERS5, LRRC47, KIAA1328, C4orf36, KHSRP, TEX264, PKN2, SCLY, C12orf76, MRPS12, PROCA1, HS3ST3B1, SRP9, ANKRD39, DNAI1, TMED7, LEPROT, CREB3, HSPBP1, TCTA, CCDC18, TBCD, DNAJC14, GID4, PPFIBP1, CHCHD3, CCNK, RAB18, AMPD3, ATG16L1, MPC1, MAP3K14, CNIH1, SLC31A2, DDX20, TRA2B, TIMM44, DCP1B, DOP1B, MLEC, ACP2, TMEM39A, RPLP0, EIF2D, ZNF148, GLIS2, TMEM205, FAM53C, NIBAN3, TCP11L1, RUNX3, TPRA1, ESCO2, MARK4, SNORC, RAD17, ABCD3, RASGRP1, SH2B1, TPRG1L, YY1, TOMM40, ACLY, STAG3, RBBP5, EIF3D, SUGCT, PEX1, NSMCE2, ANKRD28, STYX, CBFA2T2, NEK4, FAM76B, MNMIP1, ZNF669, ARNT, ZNF232, WDR53, PRRC2A, RAB8A, ACACA, PPRC1, ASB6, CCDC167, NPLOC4, IMPA2, HAX1, RSRC1, HCFC1, NUDT9, SH3RF1, UBR5, PAPSS1, TAF9, IBA57, RSF1, POLR3C, RNF169, LEPROTL1, KIF21B, KLF10, STRN4, ZCCHC17, RIF1, DYNC2I1, LSAMP, ZNF644, GMFG, ZNF143, ODAD3, EEF1D, WDR19, TOX4, CADM1, FGD6, SP2, TIPRL, HEATR5A, ZNF484, CHAF1B, ZNF333, USP19, TTC36, PTER, KLHL28, EPM2AIP1, IQUB, CEP70, TTC33, RTTN, ZBTB37, CDK19, NEU3, TESK1, FAM117A, TEDC1, STT3A, SERPINI1, PPM1N, PDS5A, VCPIP1, C2CD4D, ZMAT3, ACOT13, DCTN6, XPO6, HMGXB4, MBD4, TMEM245, AKAP8L, XRCC1, NDRG3, PDRG1, FBLIM1, CIB1, PPP2CA, RER1, SYP, AKNA, TMEM167B, BROX, TECR, FBXO9, ZNF414, ZNHIT3, DNAI7, DNAH7, RPAIN, INKA2, RBM7, TBC1D17, ZNF77, CGRRF1, MAD2L1BP, EI24, INTS12, SECISBP2, DHX9, SLC25A42, YTHDF2, TP53BP2, RDH5, BSG, SEMA6C, NAT1, BICDL1, ENOPH1, TNK1, CD59, ZNF84, LIG1, OSGEP, SUMO2, ZNF575, TAFA2, RUNX1, C12orf75, LTBP4, PRELID3B, SACM1L, ATP5MF-PTCD1, SMARCC2, PSME2, SUPT4H1, PRPF38A, NDRG1, WEE1, SRSF4, CDC25C, ARID1A, HINT2, SCAND1, WDR20, CYB5D2, ZNF331, CSRNP2, SLC44A1, EEF1AKMT3, PPP2R5D, CANX, PEX13, ANKRD16, FBXO7, BCL10, MAP3K11, ARPC4, RBM14, DCBLD2, TM9SF3, ORC1, KLHDC2, SEC22C, KANSL3, PPP2R5A, SEC61A1, FAM219A, RFX2, HBS1L, SLC25A51, LYRM7, CENPU, INTS4, OSBP, PGAP6, VPS35L, INIP, RELT, DBP, RNF111, PMM2, IRF2BP1, INAFM2, UNC5B, HACE1, SLC25A12, RTN4, PHF19, TMEM263, YTHDC1, TLN1, MAPKBP1, USP2, SMYD3, FBXW11, RELL1, YPEL5, MIA3, ANGPTL5, SP1, HNRNPR, PPP6C, ANKRD44, CCND3, USP7, ZNF350, RAB7A, PRXL2B, DEDD, SLC25A36, BRMS1L, DNAJB14, POC1B-GALNT4, PCYT1A, PAIP2B, CDK5RAP2, SLC25A28, NAA30, ZNF627, DNMBP, RD3, FAM151B, METTL15, TCERG1, SNX10, BTD, ZNF436, FBXO24, CCDC174, CDK5, PPP2R1A, TXNDC11, PLXNA2, FAM110A, MAP4, HIPK2, FASTKD4, LRRC23, ADK, ZNF709, NELFCD, CYP20A1, SIRT5, ADGRE3, SYNJ2BP-COX16, DHX35, HMGB1, RAF1, CORO1C, TMED5, BBIP1, FIP1L1, TMEM25, ANLN, ARLN, RABL6, RAB14, UNC13A, UBAP2L, ARF4, GNAI2, ROBO3, TSEN2, TM2D2, PLTP, PRKCI, RBM28, DNAJB11, MBD5, TMEM115, SLC50A1, NAIF1, NOP53, SH3BP5L, TMEM59, POMT1, AAMP, LSM3, POLR2H, GOLGA7, DHX33, ALG2, MVK, ELL, CLPB, FAM228B, TCEANC2, PIK3C2B, TARBP2, VPS28, UBXN7, MCUB, FZR1, PRKACA, ANKZF1, HSPA9, CIC, REXO1, DYNC2H1, CDC27, ENPP3, NUDT22, POP7, BKGD, WFS1, RWDD1, PNPLA8, SESN3, ADAM9, SETMAR, TSR2, PNRC2, IFT54, DUS3L, USHBP1, CKAP2L, ASTE1, GNPNAT1, DCLRE1B, ASPH, EEF1G, GUK1, PXYLP1, BBS9, ARPC5L, NPRL2, RAB5B, CBX3, NKAPD1, DAB1, RAB11B, TMED4, SRPRA, NELFA, ZBTB32, CACNA1C, AFG3L2, EIF4EBP2, MAP3K3, TMEM8B, TRMO, DCAKD, CPOX, SINHCAF, CCDC77, SEC14L2, PAK2, RBSN, GRPEL1, CD247, SIN3A, FBXO45, PRRC2C, C11orf91, VCP, TNRC6C, MITF, LRP12, BAMBI, CELF1, FAM162A, MDM4, DENR, UBTD1, FLAD1, PET117, SARAF, ATL3, ACTR1A, SLC9B1, CARM1, TEX2, CDK16, TPCN1, GSR, DNAJB12, GABBR1, OARD1, LARP1B, CC2D1A, KAT6B, MPRIP, HPD, SOX12, P4HA1, TMED7-TICAM2, RGS5, QDPR, CNNM2, CLTA, NOTCH4, NUP88, FAM133B, ZDHHC5, RAB30, MTFR2, RNF19B, OSBPL2, CACUL1, KIF2A, RPL6, EIF2B3, MFSD8, SMIM20, POLA1, AHCYL2, ZNF865, RALGPS1, FOXD2, TDRKH, C2CD5, MRPL44, MIER1, RCL1, ZNF573, MED25, IDI1, ZBTB7B, RAP1GAP, AFF1, RAD54L, ECE2, SLC30A6, SAP130, SLC51A, TSEN34, R3HDM1, SENP2, ERMP1, ISCA1, PJA2, SLC35B4, FAM216A, AHDC1, RUBCN, CRB1, MAPK6, NAE1, CD46, THAP8, ASXL2, GDE1, PIKFYVE, SYCE2, LEMD1, MEGF8, CYCS, NPHP4, ROMO1, ADGRE5, SIRAL2, CPN2, RNF138, BAP1, FAM168A, NEMP1, POLD1, RPL18A, DRAM2, DOCK1, FAM76A, SIPA1L3, NKTR, GLRX5, NAA35, CAPZA2, TIGAR, SCFD1, ERCC4, SPTBN4, NFE2L2, MAK, SERTAD3, OGG1, ALKBH7, ZZEF1, METTL9, RSBN1, DPY19L4, YARS1, CNIH4, ELAPOR1, UGCG, SLMAP, TUBB4B, ADAM22, ZHX3, ASXL1, BNIP2, TMEM43, KLHDC10, COX16, ZFYVE1, SAFB, PAQR3, AVPI1, INPP5F, FHIP1B, TSPAN3, TADA3, RPS6KA2, HK1, PPP1R3F, ZSCAN32, CYB561D2, TYMS, MAP4K3, DPYD, CPSF6, KDM4B, SLC43A2, FCHSD2, DDOST, UBE2W, MRPL51, PEX14, VPS26C, HAUS3, EXOSC6, PGD, STAT5A, TMEM217, NACC1, CLASP1, FKBP2, CAB39L, AMBRA1, MORC2, DYNC1LI1, MFN2, GM2A, PHYHIP, ZNF277, C19orf44, CCDC14, ABCB10, ENDOG, ST3GAL3, VCL, ZNF687, CHP1, SLC30A5, SMU1, PTCD1, SPC24, STAU1, CDC37, XRCC6, BRD10, IDH1, ZNF583, CLPX, KDM8, CALCOCO1, EXT2, ACAA1, ZNHIT2, ANXA6, LIPT2, SETX, MORN1, MEX3B, GDPD1, HNRNPDL, CTSV, NUP98, PODNL1, ABCF2, GFM1, GBA1, DYNC2I2, HRAS, LIN54, GBF1, NAA25, EEA1, WASHC4, TRAM1, ZNF678, CGGBP1, GLRX3, ESPL1, ZC3H3, NDST2, TXNL1, LIMK2, KRAS, ARHGAP30, KPNA3, PTPN7, USP5, GARNL3, MFSD12, ZNF25, MATCAP2, ZNF787, RHEBL1, CHD8, USP20, SWT1, RHCE, CRLF1, MDM2, CEMIP2, TMEM39B, KATNB1, CASP2, GPN3, EGLN2, SAMTOR, ATG9A, ADGRF3, TMEM201, CHMP4B, LARS2, ABCB9, TIMM50, RIC8A, EMC9, CAMKK2, FOCAD, RNF4, MBD2, PCYOX1L, CD55, PBX1, MGST2, MXD4, CLTC, FOXO6, TCEA1, GATAD2A, LCORL, CCDC12, DNAJC19, ZNF736, ZYG11B, BTBD19, PABPC1, GALNT2, AGFG2, PHKG2, PXT1, DHDDS, NMT1, CHD9, CHIC2, ZBTB24, MXD1, VPS13D, AP2S1, GNPTAB, ABCF3, PGRMC2, DNAJC28, PPIB, TRIM37, MGST3, FIGNL2, DCAF13, CCDC90B, GDPGP1, KMT5A, MTMR4, CDCA2, RAP1A, NCAPD2, UXS1, HDGF, ZBED5, HYAL3, NT5C3A, CNTRL, MRTFA, SELENOH, G3BP1, SMPD3, RANBP9, TSSC4, REST, COG2, RASSF7, TMEM141, RABGGTB, TSC22D4, MRPL17, PIAS3, CC2D1B, C11orf71, MBD6, TMEM222, CORO6, PDCD5, POLR2I, PCLAF, CEP350, CDK1, PUM1, LSM5, MROH1, PHF23, EXTL3, STIMATE, NR1H3, CCDC124, KLHL21, FICD, KIF2C, OAZ3, EML6, UBXN4, CPSF4, TNFAIP1, RNF7, SWI5, EIF4B, OGFOD3, CHRNB1, EIF4A1, PCNA, NTAQ1, STAT2, VAMP4, SHQ1, MTAP, ACTRT2, BLOC1S5, CCDC43, ZW10, CEP68, KDM4C, C9orf85, IGF2BP2, RTN4RL2, PTDSS2, APEH, ASH2L, PRRT3, MRPL24, ZNF114, HMBOX1, SLC4A2, PEX16, SLC25A11, PLEKHA1, ABHD3, TBCB, USP21, FH, C2CD3, CKS2, DISP2, RBM11, TIMM21, RANBP3, SMARCA4, ELMO1, PNKP, SEC22A, DNM1L, FBXL18, GNA13, EEIG2, ERCC6, FOXRED1, TEPSIN, METTL3, SYNRG, DPH1, RAB35, PIP4K2A, SRRM1, AGO1, CYTH2, RPN1, LBR, MKNK1, PPP4R3A, STIP1, ZMIZ2, C1orf74, SLC25A32, IPPK, MED13, LUC7L3, MMS19, ZNF43, MAPK1IP1L, ZHX1, GANAB, UCHL3, IFRD2, EXOC2, FUZ, MARK2, COPZ1, FEM1A, CTDSPL2, THAP4, RASSF1, COA4, MTRES1, PSMA1, FLNB, TRIM14, PNKD, DDX18, COX14, DENND1A, CSTF1, GPSM2, ANKRD37, HNRNPL, PPP1R11, GTF2B, MANF, APOA1, ZCWPW1, PARS2, DNAJC5, RRM2, HYCC1, SLC25A5, MCCC1, USPL1, ZBTB3, COQ8A, RPL22, MTCL2, NDUFAB1, DHTKD1, TBL2, PDIA4, POC5, POLM, DIPK2A, FAR1, CCDC159, PCDH12, MRPS23, PLEKHF2, DTNB, NAPA, ANXA8L1, NCK1, RAI1, DNAJC13, SNX19, TANGO2, PLCD1, FOXJ3, CDKN2D, AKT1S1, PPP1R3E, RBM17, MPC2, OSBP2, CIAO2A, MICALL2, SURF6, G3BP2, ERI1, ERGIC3, DCTN5, ZNF446, ESRRA, MRPL11, GPR108, CMTR1, SUMF1, SLC35A5, WIZ, HARBI1, TAF5L, PHF13, LRBA, SPRING1, CUL3, ZNFX1, REV1, ATP13A4, CCDC88A, TAOK2, UTP3, PFKFB4, PTPN4, FBXW5, ZSCAN20, TRAPPC3, NEK11, MPV17L2, RBMXL1, BRME1, CACNA1A, CACYBP, PCF11, PHTF2, AP4B1, ZNF648, PUM2, C9orf78, RPP40, TSTD2, TMEM70, DCUN1D4, C19orf47, ENSA, CDC73, PYGO2, SH3RF2, TMEM186, NDUFV3, SYCE1, OLA1, MATN1, NUCKS1, PIGF, TRAF3IP3, OMA1, EFCC1, RRBP1, RUFY3, SNAPC3, NEURL4, PSMD2, ZCCHC8, SLC30A1, POLG, RAB22A, MRPL34, VAMP8, SDCCAG8, TRIR, MAMSTR, BAZ2A, UBA52, RNF167, DIABLO, KHDC4, E2F2, UBE2D3, OS9, SLC41A1, DNM2, POLN, SNRPD2, TOR1AIP1, CDC6, ATE1, SMIM26, ZNF140, BMF, DSTYK, TXNDC15, MCMBP, HEYL, TTC27, GON4L, NDUFB5, ATP2B2, CXXC1, SPAST, LIN9, DNAJB1, NBPF1, PGAP2, CHCHD4, RCHY1, GINS4, RUFY2, PRSS36, COQ10A, MIGA2, PPM1K, SLX4IP, USO1, SAR1A

Column: EMMM-15-e16554-s001.xlsx-SC_bcat_Li_RPMI-Symbol
Caption: protein that is increased in response to GSK3β inhibition by 25 mM LiCl (Fig **EV1**)  Dataset EV1  Click here for additional data file
Genes (1743): IL4R, SEC61A2, DDI2, IKZF4, AOPEP, DISP2, BCL9, ERGIC3, PAN2, GDF10, KEAP1, LRBA, DCAF13, ALDOC, ERCC4, FBXO31, JCHAIN, MND1, PAPSS1, ADRA1A, ZBTB11, TTLL1, TMEM245, GHITM, MEX3B, C12orf76, IL12RB2, SSBP1, ZNFX1, SYNJ2BP-COX16, AHI1, GRIN3A, ZNF669, GPRC5A, RASD2, TMEM41A, TSEN34, MAP3K11, TBL2, SETD4, ELL, RBM7, RBM6, SAR1B, GNAI2, EIF4H, TFDP1, BAIAP2, C10orf143, CDC73, TIMP2, TK1, TENM2, PUS10, PPP6R1, PCK2, PSMD11, RGS12, CDK19, KALRN, HEMGN, MLH1, MPV17L2, RER1, BCL2L1, CCDC33, TXNDC15, ARV1, RPL15, INPP5F, SNRPA, MRPL18, DEDD, HEATR5A, TESK1, SPAG4, EFCAB14, AP4B1, VARS2, SH2B3, SPTBN4, WNT7A, ARFGEF1, SLC8B1, CEP19, IFRD1, VPS72, TOMM40, USP31, FAM78A, TBCB, METAP1, SCAI, WRNIP1, SIRT5, DUSP15, SACS, MFAP4, FOXP4, AHDC1, TVP23C-CDRT4, PACRG, C1orf159, RUFY3, ZNF792, TRIM37, SEZ6L, POLD1, SP1, SLC35F3, LSM5, NSUN4, ABCF1, UBQLN1, IFT52, C5orf15, NHLRC2, SDCCAG8, CAB39, MYO15B, ARL6IP5, CHD8, MX2, TSHZ2, PRKCB, UBP1, CHRNA5, COA4, OSBP, E2F4, SLC33A1, LOXL2, RANBP9, CAMK4, MYL6B, GRAMD1B, FAM110B, SCAF11, KHSRP, GALNT13, KSR2, ATG4B, ARMH1, ODAD3, SLC4A2, SLC30A5, STRN, CYTH1, RAB11B, PIK3CD, CDK5RAP3, EFCAB8, VPS28, RNF13, PI4K2A, PPM1G, HRAS, INTS10, SIAH3, DNAJB13, AAMP, CYSRT1, TPK1, SNX12, LANCL3, QTGAL, ISCU, NUP98, TENM3, XPC, SCAMP4, HECTD1, PRKCSH, NPRL2, CCDC30, INPP5B, SNX5, TRAM1, DLGAP4, RGS9, MORN3, PI4KA, RPSA, BIN3, WDR37, HFM1, MAP2K7, SCAP, RALGPS1, CDKL4, MRPL24, MAP3K3, GTF2H4, LACTB, NIPAL3, HCFC1, EPB41L3, SPIDR, TRIM35, WDR13, TCP1, VIT, PCM1, SPTAN1, PAG1, SNX29, ECH1, NFASC, OXSR1, EIF2B3, RPS15A, PTPN1, CIROZ, VAMP4, SH3BP5L, STK40, MORN1, ARID2, ATM, SYBU, PRKN, COQ4, IBA57, UBE2G1, DNPEP, FDXACB1, ZNF236, BECN1, HK1, ALDH1A2, C7orf25, RUNX1, NFYB, PIK3C2B, GUCY1A1, CCNG2, KDM7A, GARIN4, DGKZ, CERT1, KCNJ2, EMP3, RGS9BP, CNPY3, KLHL18, INSIG1, POU2F1, P4HA1, ANKFY1, TIPARP, TTLL4, SMIM20, REEP6, SRP9, LTO1, CEP290, ADCK5, ZNF345, MRPL38, SFN, SF3B1, SLC12A2, TARBP2, ANKS6, TCEA2, SHBG, DENND5A, RSF1, LARP4B, ARHGEF3, NSMCE2, WDR82, SIN3A, TAFA2, TAF5, SPON1, ANAPC16, FRYL, BCL10, CDYL, HGS, VPS8, UQCC1, AUTS2, PIP5K1A, FAM43A, DEGS1, TPD52L2, OR9Q1, MYO3B, BDH2, FADS1, PODNL1, DNAJB11, KMT5C, CENPA, RETREG3, SLC12A6, SPRYD7, NAGLU, C2CD3, CDC42BPA, MYO18B, HMG20A, SH2D3C, FAM162A, GCLM, CDK5RAP2, LDHB, HERC5, MYL5, POLR3C, LRFN2, DLG2, PSME2, CLSPN, RIF1, SERTAD1, MAPK8, FOXP1, GID4, TIMM22, RAB6A, ZNRF3, KCTD1, WIZ, VPS35L, ABRAXAS1, LARP1B, BROX, PSMB1, CGGBP1, FAM117A, EPRS1, HNRNPC, MAPKAP1, MTMR14, ATP6V1C1, NACC1, NDRG1, MICALL1, FAM76B, ATG16L1, NUDCD1, TMEM25, PFKFB4, PRCP, YTHDC1, ATP6V1F, OPA3, SLMAP, XPO7, SH2D4A, LMNA, RABIF, XPR1, GALNT7, ZMYM2, ZNF341, SEC61A1, RCHY1, CTNNBIP1, CUTA, SEC22A, DCHS2, CKAP2L, STYX, EVI5L, PABPN1, TGIF2-RAB5IF, TTC13, AHSP, EGLN2, ZNF891, PSMB5, FIZ1, P2RY8, GCDH, FAM120A, FBN3, RESF1, REEP4, IGF1R, GSTO2, GALNTL6, P4HB, CHD7, TRAPPC6A, MOG, UBE4B, MAML1, ARHGAP24, CTNND2, TCF7L2, DMD, LRRC4C, TENM4, RTKN2, VCPKMT, DHX34, ATXN2, NME9, ACOT8, SNX10, SLC25A42, CROCC, TMEM60, XKR8, HADH, FICD, USP20, RGS5, UBAP2L, PRR19, ARSB, MCUR1, CTSE, FAF2, SPATS1, DDX59, WDR12, SHISA5, SKP2, CEP170, HDAC5, LRRC32, USP21, ZNF287, CARD8, CKS2, GARNL3, FBXL19, CD84, LRMDA, TPGS1, WWOX, SNRPA1, CISD3, TSC22D4, SMAP2, TBC1D14, RSBN1, SPOP, NCOA7, UMODL1, CORO6, HNRNPUL2, ARHGEF2, PCBD2, DNAJC25-GNG10, CHCT1, LSM3, STIP1, ZNF140, TMEM134, IFNAR2, MTURN, FOXN3, KIAA1143, RSRC1, MCF2L, POLK, CASK, GNE, CHCHD2, TRIP4, NEMP1, KIF1B, USP42, SUSD4, PSMD8, MRPS23, COX19, NAA35, APPL2, SLC26A6, BUD31, ABI1, MAFB, GPA33, MYB, PRPSAP1, HHAT, MDM2, MINDY2, ERMP1, PDE7B, GLRX3, COQ10B, COX5B, GRM8, ABCF2, MBD4, TMEM11, POLE4, S100PBP, CNIH4, OGFOD3, TRAF3IP2, VCL, SLAIN2, PHF14, CASP8, MICU1, SLC35F6, ETFDH, DOCK9, RELT, ADPGK, CELF1, SNX19, PLCD1, TOM1, SCAF1, AMBRA1, RNF115, NINJ2, PGP, ZNF778, TTYH3, CHRNA9, CARS1, LRRC38, TCF19, ZNF688, PPP1R1A, ARNT, FBXL5, YARS1, ADAT3, FXR2, ERI3, TSNARE1, NAA15, APOBEC1, EAF2, CRYBG3, SLC27A5, PPP1R35, PTPRN, TMEM205, SLC7A8, CCM2, FHIP1B, FAM222B, PATL1, DNAJC5B, ARSJ, ATN1, FAM133B, PGD, TMEM168, DCTN5, MADCAM1, TMEM263, EGLN3, MME, PNKD, SLC44A1, LPO, ZFP14, B3GALNT2, PNKP, PET117, SLC25A32, MRPS15, PMM1, RPL39L, PABPC1, RCN1, ZNF594, ING5, TMEM160, KIF2C, P3H1, CAD, CAB39L, SURF6, CHAC1, ARF1, PPTC7, CHN2, COG1, ANKRD10, ETV6, ALG14, PYCR2, CAPN8, PTPRD, TRIM38, CENPL, PUM1, ELMO1, VCP, DPY19L4, ZNHIT3, YWHAG, POC1A, ATG7, TSR2, DDX46, ATP5MF-PTCD1, PPP4R3A, ASMTL, EXOC4, EML6, CCDC57, ABCA8, COLQ, RRAS, MAP3K2, ZSWIM3, MLEC, SRSF1, S100Z, PIAS4, TBC1D16, DBP, TSPAN2, PHTF2, PARP6, CDRT4, GBA1, EFCAB5, PPIL4, DRC3, DTWD2, DNAJC25, EPC1, FIGNL2, ATOSB, TMPRSS15, GGNBP2, RBPJ, COQ8A, TUT4, GAS7, NDUFAF6, TLR5, OTOF, MIB2, BRMS1L, GBE1, PPARGC1B, GATAD2A, ARHGAP4, ZMIZ2, SARAF, CD3E, SGK3, SEMA4A, ZNF428, CARNMT1, ATF7, LRP3, ZFAND6, SLC9A1, STRIP1, ZFX, RNASEH1, EXOG, APPL1, PKP1, SIRT1, HMBOX1, GRHPR, CRBN, MRFAP1, MAPKBP1, KDM2A, IQCB1, SZRD1, TRAPPC9, NKTR, COX18, TFEB, FAM187B, CDC45, KIF14, SRSF4, MIER1, SEC22C, ATP9A, RPP14, TOP3A, DENND1A, MKI67, RPRD2, PKNOX1, TPR, PLXNC1, USP15, STAT3, KIF15, LUC7L3, NAALADL2, SKIC8, LRP5, CLPX, CCDC174, RAB30, AKT2, TKT, ERI1, ZNF367, TONSL, GLI3, PLEKHF2, CAPZA1, SETD5, GPR108, SCARA5, FSIP1, NUF2, FOXJ3, SNX18, TSPAN3, CBR4, ZDHHC15, CEP70, SMARCD2, CNIH3, PTK2B, ZNF7, FBH1, KAT6B, PPP2R5A, CRK, TARBP1, C1orf53, RSBN1L, MAPK1IP1L, GPR160, HMGXB4, STK11, METTL25, NUCKS1, EIF5A2, METTL13, NKIRAS1, DCPH1, FAM220A, TMEM115, ZNF256, WASF1, PDCL3, PPM1K, HARBI1, BTRC, PDLIM7, EDF1, PPME1, CPPED1, MLLT10, ARF4, POC1B-GALNT4, PGLYRP2, ATP5IF1, VAMP1, RUNX2, ANAPC4, DNM2, DDIT4, PIGV, RHOF, CYTH2, NCBP1, VPS50, TZMP1, SDK1, FARS2, NOL11, ZNF329, RABGGTA, GALNT6, ZNF649, NOSIP, XPO1, ZNF232, TLN1, TAF5L, DAXX, SP4, FBXW5, MRPL1, TRIM2, EMC9, BTD, C22orf39, DRG2, VAV3, R3HCC1, CFAP68, ANXA3, PIPOX, ACTR1B, CCDC6, CLHC1, UPF1, PGM2, TIAM1, ZNF133, HS2ST1, AVPI1, RPL18, EEPD1, JOSD2, ARID3A, ZFP64, ZBTB7B, EXOC2, ATPAF2, MTHFS, TCEANC2, CHMP5, ATP13A1, RPL27, MYO1G, FEM1A, ATXN7L2, GLTP, AMZ1, STX12, SMC2, UQCC5, XKR9, TPCN1, MYRFL, NOL6, INTS4, HIPK2, RFXANK, ZDHHC5, IL21, MAP3K6, TMBIM6, ESPL1, APBA2, MBD1, IKZF1, MAST2, LPIN2, LOXHD1, LIPT2, CDK6, DPH1, MTHFD2, ATP5ME, PLCH1, ETV5, ECT2, TTC36, TRUB2, PPP1R12B, ITPKB, MMP28, ESRRA, KLHL26, CSMD1, TUBG1, OXSM, TAF3, SNRNP25, CCBE1, NR3C1, COLGALT1, CCDC159, ZBTB45, EXOSC2, CALCOCO1, ENAM, EMILIN1, TATDN2, LAMTOR2, WDFY2, MORC2, SLC27A1, SCYL3, RNF31, HSPA8, YY1, DCP1A, CACNA1D, EIF4B, BLVRB, QRICH1, CARM1, SUPT4H1, ZIK1, ME3, PPM1A, HNRNPUL1, MLST8, XXYLT1, CASC3, MTMR12, DDX20, NCBP3, SPHK2, ZSCAN2, PSPC1, GOLPH3L, NCKIPSD, PEX16, SLTM, PDAP1, SERP1, ENSA, TBCCD1, METTL8, PLPPR5, PXMP2, PTCHD1, PTGIS, HIPK1, AKTIP, ACOXL, TEX264, PIP4K2B, HTRA2, ZFP30, PINX1, DHX35, SH3TC1, PARP1, AVL9, GABPB2, ADRM1, ATP11B, C1S, PTP4A2, ZGPAT, ALAD, FUCA1, CACNA1C, TM7SF3, DYRK4, DHX38, AMZ2, XYLT2, DHX30, MYNN, NCK2, KMT5A, SECISBP2L, PALB2, ABLIM2, ATG13, RUBCN, CEMIP2, LIG1, ADCY7, MGLL, HBB, INKA2, OVCA2, HM13, ARL2BP, MSX1, TXNL4B, ADI1, MXD1, LEMD2, AFMID, BTBD3, RRM1, C19orf53, FBXO7, CNTRL, BAHCC1, LEF1, CUL2, SLC25A28, GAR1, HDGF, OS9, BLCAP, PPARA, RAB7A, TMEM106C, KDM1B, RNF4, RAF1, RAB5B, MBD3L1, SEH1L, TTPAL, ELMO2, DEAF1, DLD, KLHDC10, RBPJL, CD59, PGBDF, DCP1B, DIAPH1, SSH2, PSMA1, NELFA, TBC1D17, BORCS5, FXYD6-FXYD2, NVL, FARP2, HMCN1, TIMM44, PEAK1, GCSH, MTSS1, TAB1, ANKFN1, DENR, SMARCA4, ANKRD27, MDC1, RSRC2, DNAJB12, TRIB3, PIGX, CCDC124, TMEM39A, ACTB, NEK4, HBS1L, CD47, IL6R, CMIP, HBP1, BRPF1, HACL1, SERINC5, LMX1A, HNRNPL, TECR, BICDL1, MARK4, IGFLR1, NRF1, CCNK, ACTR1A, NBPF1, ZBTB22, CIC, ZNF615, ZNF749, OTOS, GMFG, THAP5, DGKA, DISP3, CLDN14, PCSK4, STXBP3, AMIGO3, TMBIM4, MIGA2, MXI1, MYO1D, SNX31, GSK3B, DUSP3, POLA1, ZNF3, IFRD2, DHTKD1, TENT5C, CPEB4, TAOK3, ZNF783, SP2, C4orf46, AP2M1, PIGP, NRL, ARHGAP23, GINS3, THAP6, CPNE4, NCOA3, PTRH2, GTF3C2, SLX4IP, AUP1, TADA2B, ENPEP, DPYD, WDR45B, CDK5, EI24, AKR1D1, PUM3, SYN2, KIF2A, RRP9, INO80, FXYD2, ISY1, CCDC167, IDH1, SNUPN, TMED1, CA10, CDCP1, AKNA, CADM1, CCNI, VPS13D, GOSR2, CDC5L, CLPTM1L, ZNF114, SEC31B, ARL16, SFSWAP, EIF4G3, ELOC, NLK, PSMD12, SUSD3, PCNA, PSMG4, ZNF524, DNA2, VANGL1, SLC24A3, ZBTB7C, DNAJC16, PLA2G15, GMPPB, TTF2, CCND3, SAMSN1, COPS4, CCNE2, NUDT3, CHTOP, AIRIM, FCHSD2, ATP1A1, SDE2, RAD54L, SF3B2, MAGI3, DNAJC21, C6orf62, DPY19L1, SAP30, SYTL2, FLAD1, TMEM52, LZTFL1, PDCD5, PDIA5, CCAR1, ARF6, MACF1, PAFAH1B3, CHMP4B, VAC14, ASTE1, U2SURP, ZNF575, CNOT6, ZDHHC18, NGLY1, MECR, RCC1, ACVR1B, NQO2, ADAM11, INAFM2, ATP6V0A4, ATR, CHST11, POMT1, CEP57L1, LSM14B, GRIK4, AZIN2, SYCE3, AKAP8L, CSAD, RNF14, OSGIN2, GALNT2, MEF2D, SNX3, PAAF1, PTER, ACOX2, TOPORS, LMBRD1, GATAD2B, POGLUT1, C2orf69, HAUS6, HDAC4, CACHD1, ZC3H3, NAIF1, FREM1, POC1B, STK25, USP8, HEXD, ELAPOR1, VMP1, TEPSIN, FADS2, HNRNPD, TOMM40L, PPP1R18, IPO9, GNPNAT1, SRF, RIPOR2, LRP2BP, ERP44, SCAMP5, DNAJB9, RAD23B, CASP9, ATAD2, CD300LG, DDX27, TNFAIP8, TBCE, PRRT3, GDPGP1, FASTKD1, RAB5C, SLIT1, ACTL6A, COX17, SERTAD3, NEIL2, CEP295NL, GNAQ, CNOT12, BANP, FOXO6, TMEM209, PIKFYVE, NAMPT, EMD, COX14, CNR2, LRP12, TGIF2, ITPR2, NT5M, GLIS2, CNKSR3, FAR1, DIPK2B, TBC1D23, CLIC4, RNF187, RP9, USP32, COPS8, ZNF445, PLEKHA1, SGCD, NSD2, C1GALT1, TUSC2, POLR2K, TSPAN14, NBAS, NABP2, DYNLRB1, PPFIA1, PRRG2, OARD1, CYB5D2, PSMD3, C8orf44-SGK3, NDST2, COMT, PSAT1, XPO6, RBSN, TMEM59, FGFBP3, NDE1, CLK2, XIRP2, SOS1, MMP24OS, TMC8, CCDC163, TMEM126B, ARHGAP19, PLCE1, ALKBH7, ZNF444, RNF123, RAB3A, SUPT3H, DEFB136, PNLDC1, COX20, ANP32B, PCDH12, AFTPH, ZDHHC12, CYRIB, TRIM14, CDHR3, PDCD6, PCYOX1, TADA1, AP3M1, RBM42, PIP4K2A, GCNT1, ACTMAP, BCL7B, PRCC, OLA1, LRRC41, KRAS, ADSS2, CPSF4, PDRG1, SSC4D, IFFO2, ASF1B, RNF111, SLC25A6, TGFB2, ARID3B, DYNC2I1, CHFR, ST7L, DHX15, MXD3, TTC21A, PITPNM3, DCLRE1B, TAPBP, CRADD, KPNA5, NDUFAF8, UCK2, KRABD2, HYAL3, AGFG2, VCPIP1, TMEM163, SPAG7, IMP4, STIL, EPS8L2, PTPRG, GINS4, AHCY, TSNAXIP1, DNAJC28, G3BP2, IRF4, CXXC1, RACK1, PRAM1, CUEDC2, CSTF1, NGDN, CERS5, PPCS, KPNB1, HACD2, STRA6, MSH2, SAMTOR, PSMC3, HS1BP3, KIF26B, TET3, BCL2L2, PSMG1, PTBP1, VWA5B2, TMEM141, PEX13, CISD2, CLTA, A1CF, FKBPL, TAF12, ADD3, INIP, TOR1A, PDCD10, EIF1, COG2, CCT8, POLR3K, PDZD2, THAP4, NCLN, YTHDF2, CGN, PARD6B, ZDHHC17, ZNF555, RANBP10, GORASP1, GMPS, HYAL2, KCP, AFF1, SIPA1L2, ARRB2, LENG1, PRRC2B, PEX14, DAND5, FAM193B, NPAS1, COX16, FAN1, EIF3D, VBP1, SH3BP5, PDE6D, DHODH, RB1CC1, ETV3, GLTPD2, EPHA3, PRMT5, AHCTF1, DIABLO, STAT2, KLF16, C2orf42, RPS9, CEP350, LTB, SYS1, RALY, APEH, MAN1C1, C2CD5, RELL1, PTCD1, MRPL48, CENPS-CORT, ZNF862, PTBP2, PEX10, OXCT1, TCTN1, TMEM222, ABCB10, VPS26C, CFAP97D1, CNGA4, ATP2A2, DDIAS, SCN3A, RAB14, GMDS, HSPA9, SLC20A1, NOTCH4, EIF4EBP2, STARD9, SERBP1, EID2B, IFT27, ERG, RWDD1, MOSPD3, CACNA2D4, GFRA2, LRRC23, ZSWIM1, ZNF790, NF2, YBX1, CCDC66, KDM8, MTO1, GOLGB1, FAAP20, PABPC4, TM2D2, ENY2, SYNJ2, KANSL2, ZNF687, PRKAG2, YWHAQ, ANKUB1, SPOCD1, NDUFA5, EEF1G, PAGR1, SIPA1L3, RPS27A, TMEM70, MIX23, FBXO42, ZNRF2, BSCL2, LTAP1, KAT7, WDR91, MKS1, LMAN1, ILDR2, PUS7, MRPS26, TAF15, CAMTA1, STAU2, BNIP2, PPIB, MATCAP2, FDX1, COL4A2, NOP53, RHEX, CEP97, DHX58, PGAP2, TEX2, STMN1, PNPLA8, AKT1S1, COL16A1, POFUT3, GNA13, SPAG5, ZNF143, SMPD3, PHF19, ACTN4, LMBRD2, USP9X, WRAP53, OAT, EHMT1, TBC1D19, MTMR4, CYB561D2, RFX1, SIAH2, VPS29, NDUFC1, ZBTB3, GNB4, SLC25A44, AKAP1, AIDA, ATP23, DCAF7, FBRS, PLAAT3, MLLT6, UBASH3A, SMC3, MMACHC, PYM1, RPL22, TSTD2, CCL1, ZNF613, INTS9, BCL2L2-PABPN1, FBXW7, PFKM, STT3A, MED29, TSN, MYH9, WDR81, RFX2, ATP5F1E, SKP1, PAF1, SF3B5, CYP4F22, KMT5B, NR2C1, CCDC88A, NDUFS8, STK33, VIPR1, BCLAF1, CREB3, SWSAP1, IGF2R, SPATS2, DIP2A, SKI, ZNF764, EIF2D, SYP, C12orf56, PREX2, NT5DC4, CC2D1B, INPP5A, PHF12, CYP20A1, KMT2A, USP5, MCM9, CTCF, MCM4, DGCR8, SLC4A7, CUEDC1, KIAA1328, SLC43A2, ARMH4, HECW1, MACROD2, ABHD2, CD2, ZZZ3, B4GALNT3, TMEM270, STIM1, MTA2, ANLN, IFT122, ATP2B4, EYA3, HNRNPDL, MYORG, RAD52, RNF8, NFATC2IP, SNAP29, ZBTB20, FOXK2, MAP1LC3B, SMARCA2, ST20-MTHFS, ZFP82, SYNE3, SF3A3, KLHL24, CD6, DEPTOR, PLAUR, PANK4, OGG1, PTGES2, MRPS28, RTKN, BRD3OS, SRRM1, SCP2, TMEM91, FBXO24, SERPINH1, ZNF775, DAG1, RNF157, ADAM9, PIGL, TSEN2, L3MBTL3, ZNF76, IQGAP2, EHF, MDM4, PCIF1, FBF1, TPRN, UTP6, BMPER, CLCA2, C2orf92, EXOC1, ZNF331, SFR1, UBE3A, LRTOMT, DNAJB1, EIF3K, TMEM170B, NARF, ZNF705A, PHLPP1, SNRPB2, ABHD11, IDI1, RAD9B, TCEA1, FUZ, SDHB, DARS2, MYH10, DESI2, MARK2, NEDD8-MDP1, PRMT1, RNF19A, TMEM167B, AGAP1, PSME3, PRMT3, ADK, DENND5B, NFE2L2, ZFYVE1, UBR2, RPS3A, PPP1R3E, ARHGEF6, SUCO, IL19, RNFT2, TCTN3, METTL3, MOB3B, WDTC1, TTC6, ATP5F1B, AFG3L2, TPGS2, ZNF175, TOMM20, ELP1, CCDC59, ITGA1, GUK1, PTCH1, GORASP2, CORO2A, GNB2, DGKG, ABRAXAS2, ARL6, CHRNA1, NUMA1, LMNB2

Column: EMMM-15-e16554-s006.xlsx-b-cat_signature-Unnamed_0
Caption: H3K27Ac and H3K4me3 compared with repressive H3K27me3 marks in different T‐ALL cell lines (Fig **EV2**)  Dataset EV2  Click here for additional data file
Genes (151): TOM1, PCMTD1, SERINC5, AKAP11, COASY, IFITM5, CDC5L, ATP2B2, SAP18, VDAC3, STXBP4, MAK16, LIN7C, TEX2, MDH2, AGA, PAXBP1, COL6A1, TIMM22, SNX5, BTBD10, NRTN, WDR6, UHRF2, HINT1, LARP1B, ZDHHC5, NRBF2, FRMD4A, NCAPG, YOD1, ZNF850, TRIM37, SIRT5, TADA3, SSH2, RPS19, NECAB3, FZD6, ZNF136, DFFA, PPCDC, HDAC6, FGFR1OP2, IMP3, CEP350, RAB33B, MRPS14, INTS9, TCF7, TTC32, CDC20, TAOK1, PTPN4, PIH1D1, DGUOK, ATF4, MAPK14, SPRTN, HERC1, SREK1, ECHS1, FAM135A, CD55, BCLAF1, ATAD3A, NAA38, ANKRD13C, KPNA2, P2RY11, SLC25A4, FOS, PPAN-P2RY11, UPF3A, NOL11, COX18, NKTR, GRWD1, ATF7, PDS5A, DDHD2, PPP1R12A, POLR1C, DENR, RPS28, ABHD18, TFRC, RPL12, ZFC3H1, SUGP1, RFC3, RBM15, RPL37, DDX20, ERCC6L2, SUPT4H1, RFC5, NANP, COX11, RPL10A, SMC4, DLGAP4, NUDC, HSBP1, SSR1, UBR3, HELQ, ZFP91, LAMP1, SAR1A, RPS11, SCFD1, GLP1R, MYB, KMT2A, SEC62, MGME1, RPS6, DHX37, KIN, SMC1A, ARF3, SLC25A11, CYSLTR2, ZFP64, RRAGA, TGOLN2, COPB2, PRDX1, MRPS7, MFSD8, SACK1F, CUL5, ATM, IFT46, MED22, MMS22L, RPL17, CDK6, DNAJB14, MCM3AP, FAM76A, RPL27A, VMP1, NIF3L1, GPATCH3, AKAP1, GRB2, CREBZF, PARP2, RBPJ
